Paper: PMC8488754
Gene lists read by software from the paper's tables and supplementary files (Rummagene). Names were converted to human gene symbols, whatever the organism studied; row order is not kept.

Column: mmc1.xlsx-Data_file_S3-Unnamed_1
Caption: Multimedia component 1
Genes (356): PRDM16 ACTB ATP1A1 YWHAB PAFAH1B2 CES1 HPRT1 BPGM ABAT PKM NDUFB10 PDHA1 PON1 DYNLT5 ALDH2 PSAP GNAI3 ADCY6 ATP5PB CAP1 PRDX1 CA2 KRT14 KRT76 P4HB WDR19 HSP90B1 ANXA1 APOA4 PGK1 SPTB CAMK2A EEF1B2 PRDX4 VCP DYNLL2 HSD17B10 ACO2 ISL1 NME2 CCAR1 S100A1 RPLP1 DLD KRT9 CPN2 ACOT7 H3C15 RAP1A SWAP70 SLC1A3 GDI1 PDCD6 SLC1A2 DMD CAB39L FGA SERPINB8 EEF2 ATP5PO AFM CST4 AKR1A1 TUBB SERPINF2 TUBA1A TUBA4A S100A9 HADHB EEF1A1 MBP GDI2 YWHAZ AHSG LUM YWHAE RPL12 MDH1 RPS18 DNAH5 SERPINA6 CHI3L1 NME1 CS CNP HSPE1 CKB PSMB2 SNRPE PFN1 YWHAQ GSTM1 DOCK4 KRT16 AGT SLC4A1 CALR ACTR1A TPI1 RPLP0 RAP1B GPM6A H3C2 IDH1 ATP6V1B2 SERPINA3 CEP112 PLG RAB7A LDHA ATP1A3 EML4 AZGP1 ATP5MG UBA1 DSTN GAPDH KRT2 RBP4 POLA1 GSTM5 PDIA3 HSPA5 PDHB RHOA CST3 CAT GLO1 RAN HSP90AA1 KRT1 ENO2 ARHGDIB CLU UQCRC1 MTPN MYH9 CLTC GNB1 KRT12 PPP1CC MSN TUBB4A PSMA5 GPX1 TUBB2A SLC25A4 COXFA4 PGD CFL1 TPM2 SURF4 HSPA4 RAB6B RPS16 PPP2CA HSP90AB1 GFAP GC LTF FN1 PSMA2 LACRT HBA1 ACE ARHGDIA GSTP1 MIF ACTN1 SLC25A23 MUC19 UIMC1 OGDH PLP1 VPS13A UQCR10 ABCE1 PLPPR1 TTN KRT6A RAB11A SOD2 PCCA HSPA9 H2AC14 COX6B1 ARPC4 ATP5MF FTH1 GPLD1 SLC25A5 CP CRTAC1 NDUFS1 MDH2 HBB SERPINC1 APOE SPTBN1 ECI1 KLKB1 SOD1 KRT17 SHANK2 LCN1 KRT8 HBD ENO3 H2BC13 ARHGEF19 CHST11 RDX GOT2 ORM1 KMT2A APCS ACTA1 KRT3 LRP1 AICDA ELK3 CTSD ODF2L ACTR1B CA1 FGB THY1 RAB1A ACTG1 LIG4 HRG PSMB3 ENPP2 DPYSL2 DBI RPN2 COTL1 AQP1 SCN2A NDUFS3 AKR1B1 PRDX6 TTR GPI COX7A2 PGAM1 CD47 BSN TUBA1B UBA52 TUBA1C APOH PNP NR2F6 PEBP1 SLCO2A1 SFN HSPA8 ATP1B1 IDH2 LRRC74A ACTBL2 ETFA GSN PEPD EZR SLC25A3 H4C1 BLVRB SLC25A19 ANXA2 ARF1 ATP5F1A APOC1 LDHB ACP1 LYZ PDIA6 ARG1 ATP5F1B FGG CFB CTSB YWHAG OXCT1 PRDX2 RALGAPB PRDX5 C8G HP H2AC12 DLST RPS28 PTGDS SCGB1D1 KRT6C KRT10 ALB ATP5MK VIM APOA1 YWHAH ACADL ALAD PSME1 CFI GSTA4 GOT1 ALDOC DIPK1A CLCF1 DYRK3 KNG1 LCP1 SCGB2A1 S100A8 ANXA5 TUBB4B ANXA3 SMG1 SLC12A2 KATNAL2 RAB1B TGDS C3 MPO TXNDC16 C1orf74 CCR7 PIP DPP7 MT-ATP8 TKT A2M MNS1 HSPA6 FILIP1L ATP6V1A UQCRC2 HPX PENK GDA EGFR ATP5ME ENO1 VDAC1 HK1 PPIA KRT5 CRP ALDOA IDH3A PRR4 TF C4B HNRNPH2

Column: mmc1.xlsx-Data_file_S5-Unnamed_2
Caption: Multimedia component 1
Genes (221): CLCF1 GLO1 WDR19 YWHAZ TTN ADCY6 ATP5ME ACTA1 ATP6V1B2 S100A9 PGK1 ATP5MK RAB7A TUBA1B IDH3A EZR ACTB HNRNPH2 ATP6V1A H4C1 ELK3 HSP90B1 PLPPR1 GNB1 GOT1 HSP90AA1 HSPA8 ATP1A1 DPYSL2 DIPK1A GAPDH HSPE1 ARF1 RAB1B IDH2 TUBA1A SERPINB8 ALDOA HSPA4 GDI2 LRP1 LCN1 SLC25A5 KRT5 PSMA5 DLST HSP90AB1 ARHGDIA UBA1 NDUFS3 TUBA4A TUBB AKR1A1 KRT1 HBB ACP1 TF PPP2CA GOT2 GFAP PKM PDIA6 RAP1A SERPINA3 SLC12A2 HBD PGD KRT3 ACTBL2 YWHAG SPTBN1 PIP TPI1 ATP5F1B CRTAC1 KRT17 YWHAE PRDX6 SWAP70 LIG4 PRDX5 ANXA2 HSPA6 CAMK2A COXFA4 HSPA5 VCP SERPINC1 ARHGEF19 ACTN1 MDH2 VDAC1 SLC1A2 UQCR10 PENK PRDX1 RAB6B CLTC LDHB LYZ A2M PSME1 RPS16 SLC25A3 P4HB BSN DYNLT5 UBA52 RPS18 ENO1 YWHAQ SOD2 ACTG1 LRRC74A ATP5F1A ALB KRT2 KNG1 ACTR1A PGAM1 ANXA1 MDH1 PLP1 KRT9 CFL1 CP ODF2L PRDX4 TUBA1C HK1 KMT2A VIM CCR7 ANXA5 PDHB PPIA VPS13A AQP1 KRT12 SFN HBA1 CALR AICDA C3 ACO2 GSTM5 FGG MUC19 DYNLL2 GDI1 HPX CHST11 GPI LTF CES1 ENO3 ISL1 ALDOC ACE CST4 KATNAL2 S100A8 LCP1 SCGB2A1 CCAR1 ENPP2 KRT14 DNAH5 YWHAH GSN ATP1B1 PDIA3 TUBB4A KRT6C LDHA RDX KRT10 TUBB4B LACRT PPP1CC EGFR HSPA9 H3C15 ETFA HPRT1 PRR4 EML4 OGDH TUBB2A ATP5PO MSN CS MBP RHOA SLC25A23 KRT6A PSMA2 ENO2 H2BC13 H2AC14 ATP1A3 CA2 PDHA1 PDCD6 ARPC4 ALDH2 RPS28 KRT8 CKB TXNDC16 PAFAH1B2 SCGB1D1 PNP ABAT KRT16 FTH1 PSMB2 DMD SMG1 C1orf74 NME2
